Paper: PMC6369536 (part 3 of 4)
Source: Rummagene, which extracts columns of genes from supplementary tables. Genes are given as human symbols even where the study used another organism, and not in the table's order.

Column: LSA-2018-00228_TableS3.xlsx-Downregulated_Probes_ρ0_v_ρ-Gene_Symbol
Genes (1542): UBE2D3 DNAH11 DICER1 SLC39A4 UQCC2 RBMS3 ZNF697 WDR72 NOVA1 MPDZ ANKEF1 GDPD3 RETREG1 RALGAPA2 RPL31 SNAPC3 ACKR3 MYL12A KLHDC1 HLA-B FAM117B SPINT1 TRMT5 ZNF420 SUMF1 NIPA1 ZFP82 SLC9A7 MINDY2 CGGBP1 CCL20 ANKRD36B ZXDA SIM2 RASD1 ATOSA CDS2 PKP2 SSH2 ZFYVE26 GPM6A CAPZA1 NR2C1 BBS2 DRC9 ZNF510 ZNF33B CARD6 MTHFD2L ZC3H12C CRISPLD1 FAM209A TACC2 MED6 ZNF84 ZNF426 ARX GPSM2 COX18 DGLUCY KIF5C MMP9 RPL28 DGKQ RGL3 SLC7A8 ANKH SALL4 AIG1 ELOVL6 SPATA7 CACNA2D2 RBM43 RAB27A AMT DSC2 SARM1 L2HGDH ATL1 FAM120AOS CYP27C1 CCNG2 PCDH10 ZMIZ2 ELMOD2 HGF PTGR3 SLC25A27 MANEA CTTNBP2NL ZBTB38 ENPP1 RALGAPA1 ZNF160 DEPP1 SLC12A5 BHLHE40 B4GALT6 PFKFB2 STXBP5 RGL1 ENDOV ABCG1 GNG2 BMP8B DRC4 FGFR1OP2 GAD1 TRO BBC3 MSRB2 USP30 MYEF2 SH3GLB1 ST6GAL1 TMEM156 AP1G2 PARVG ABCA5 GPX2 MOB3B PGPEP1 STXBP3 ENPP5 ARL3 CD8A PDE11A SMN1 DENND2D MATCAP2 IDH1 KLF3 CFLAR PLEKHA7 HDX ASAH2B ZNF416 ANXA9 ZNF138 CELF5 ERAP2 EPB41L4B CARF CCDC184 DDX19B SSPN ZNF793 LARGE1 WNT2B SORT1 ARRDC4 ZNF253 COL13A1 EPCAM ZNF548 SCFD1 STRC STAP2 AFF1 GOLGA8A SYN2 SP110 PRKAA2 SLC25A24 RPH3AL TIAM2 SIKE1 CCDC32 HOMEZ MEF2C SULT4A1 DNTTIP1 RAB4A NPY5R CHN2 RNASEL PRKACB NPNT PPP2R5C MAGEL2 ZNF853 RASGRF2 MMAB CPD WDR59 CALCRL LANCL3 NUBPL WDR73 NR5A2 MCTP1 NSUN6 SLC25A51 SIPA1L1 AKAP5 PDGFD EPCIP ITGA11 DLG3 KCNK10 ASB14 GLDC ZNF397 RNF217 ZSCAN16 ZNF518B GSE1 SLC1A1 TMEM225B IFI27L2 TMEM219 ORAI3 IFT80 TNKS2 SIRAL2 FAM219B SC5D LOX LHFPL4 B3GNT5 SHC2 HOXB8 TMEM185B MBD5 CNIH4 NFKBIZ TTC33 LPAR2 SUZ12 PIK3CD ZNF658 FGF12 TRIM45 CYP2U1 ZNF234 ARHGAP6 YPEL3 FOXN3 BBOF1 OGFRL1 RPP30 KLHL24 CLTA ABHD18 PAOX CSF1 SNX21 TRPM6 TTLL11 REG4 IGFBPL1 CXADR ZNF567 GDAP2 EML6 ERCC1 CD69 SLC16A4 FMO5 PRCD ZMYM2 CAAP1 PCSK5 FAM124A ZNF85 AVIL PIK3CG CCDC14 A2M RHBDD1 MAL ZNF134 MAPK11 CCNL2 EML5 PPARA CRELD1 GTF2H5 TTC28 EIF1 DDX60 CLEC2D MRPL42 TFDP2 NOL3 TBC1D16 FOXA2 SCN3B ZNF75A TXNIP KLHL5 DIPK1A SEMA4B FYCO1 ACACB SERPINA10 DDHD1 LARP1B RNF112 GALNT16 ADGRG6 FOCAD BRMS1L MAP4K4 CHRD RFLNB LEPR OVGP1 GCNT2 SRGAP2B SREK1IP1 SEC31B DNAJC6 WDR3 ICOSLG TNFRSF1B BCL2A1 SLC25A36 SH3PXD2A SNX33 NXPE3 JUP BACH2 RGCC TNFRSF25 SLC4A7 EIF4EBP2 CXXC4 MIPOL1 TMEM150C H2AC25 CHD2 MBOAT1 RASA2 ZNF543 MOXD1 GPR19 FGF19 KLC1 AGTRAP LRIG2 FERMT2 C9orf72 ZHX2 DNAH7 MCOLN3 SLFN5 BLOC1S6 KLF2 CYFIP2 NDNF NBPF3 RNF207 IFT81 ZNF431 PGGHG STAMBPL1 ARHGAP44 IL6ST HLA-E CADM1 WDFY3 RGL2 PIP5K1B DCAF10 FBXO9 ZNF385D PYGL GATB ZNF382 CFI SLC46A3 TM4SF1 CREB5 EFNB3 HACD4 RPS29 RAB6B VPS13A PLEKHH2 ZMAT1 FGD4 HMGCS2 ZBED11 FAHD2A SLC1A4 UBE2R2 DZIP1 GLTP CMTM1 L3MBTL1 PSEN1 GOLPH3L WDR19 RBP4 GLRX SERPIND1 BEX2 TP53INP2 TRIB3 PDE4DIP FAM219A CCDC102B RNF180 CALCOCO1 TNFRSF9 ATF7IP2 ADAMTSL3 KLHL7 AZI2 FEV BCAS2 TAF8 CSMD2 DTX4 NUDT3 CHKB SLC24A5 RNF150 BMP4 ANKRD6 ADPRH LRP10 KCTD7 AHCYL1 ELF2 FAM13A TTC9 TRIM9 FIP1L1 DNAAF11 LAMTOR5 PPP2R5E TM4SF20 HOXD1 HLA-DQB1 GATM GLIPR2 NR2E1 USP44 LTB4R FKBP7 JADE1 BBS12 CTSK DCHS1 ARVCF VPS8 KLHL22 MERTK HID1 DOCK8 TUBE1 METAP1D SH3GL2 NEK11 SLC12A6 ITSN2 SAMD5 DTNA EDEM1 CCDC92 C6orf120 COL27A1 IRF9 SOX30 ZKSCAN7 ROR2 DEPDC5 SHC3 ZNF117 KCNB2 STRN3 SYNJ2BP STYX SEPTIN8 ZDHHC21 GTPBP2 EPS8L2 KSR1 OGT SEMA6A ERO1A NMI HOXB6 DYNC2I1 CRBN NUP210 ARRB1 MAML3 DMAC2L SLC26A7 NEGR1 RAI14 VNN1 BMF DLL1 CSF2RA CIPC CSRNP3 PRDM5 NDRG4 TRIM16 PCED1A CXCL8 IDNK BAZ1A GRIP1 LRBA GCH1 ISYNA1 SPTLC2 KRABD2 ZBED4 CEP126 NTNG1 PSMG4 SLC30A4 SLC4A8 QTMAN PAPOLA SHROOM4 PPP2R3C ERC2 ATG16L2 ANG TLCD4 EYS SLC2A3 GTF2IRD2 SNX1 PRR18 ADAMTS9 HLA-C CA8 AGO3 ATP13A4 SYNE2 MOV10 CHURC1 PHTF1 ARFGEF2 TCAIM PPA2 BPGM SUSD1 OSBPL2 STX2 SH3BP2 JUND CXCL3 ALDH1A3 HIF1A C16orf46 ELL2 ZBED8 EFNA5 TIPE3 NT5DC1 ITPR1 GSAP STRIP2 SMARCA1 TTLL5 BFSP1 PTK6 ZNF546 CNTNAP3 FAM177A1 IL1B BDKRB2 ZNF621 GDPD1 MANBA RASSF2 GHDC GCNT4 ZNF625 ZNF254 ZNF385B PCMTD2 MAP3K8 CSF3 TOM1L2 TIFA AP1AR AS3MT DOK6 CRKL ACVR2B ANKRD22 ITPR2 KIAA0930 ENY2 RNF128 TMTC4 LRCH3 ERN1 C2orf81 AGPAT4 JAK2 TMEM171 APH1B BEND6 KANSL1L JUNB AFG1L RBM39 COQ10B SLC38A6 TSC1 SLC25A45 SOS2 PRXL2A VAV3 GRIA4 COBL SQOR RDH11 CYGB GARRE1 ANKRD29 ZNF814 CNR1 GNAI3 P4HA1 DNASE1 RNFT2 AMPD2 IFIH1 RRAGA SAMD13 RIC1 DOCK3 IL1A CEBPD PCDH7 ZNF185 HOXB9 MTRF1 SGK1 TMEM178A MPZL2 RAPGEF4 DTWD1 SLC16A1 ZNF813 SYNJ2 PSRC1 BBS9 SLC13A3 ZRANB3 BIRC3 ETV6 FNDC5 SCAI NIPSNAP3B C17orf100 JHY DAAM1 CRYGS IDS H2AC11 ARSK LRATD2 CAST MAN2A1 RNF212B GSTM3 TRPC1 PAQR8 PELI2 PAN2 ICA1 NPY1R PLEKHH1 RSBN1 IFT27 ARFGEF3 RUFY2 HECW1 HPGD STN1 GSTA4 RPS6KA2 RWDD2A COCH ZNF155 TTC5 ABTB1 TRIM33 CELSR2 AP4B1 DAPK2 SLC8A3 TMEM108 TMEM87B ALDH1A2 TET2 VIPAS39 ZNF718 TCIM ST6GALNAC3 KCNT2 PCGF3 ZNF606 DRC11 ENO2 ZNF440 ZNF14 APPBP2 GPRIN3 ZNF266 TMEM267 ZNF165 ZNF536 WIPF1 TNF HPSE BBIP1 TMEM132A SLC40A1 EXPH5 MST1 DBNDD1 FOXRED2 PDGFRA ATP6V1D CEPT1 RHOF EDIL3 LAMP3 RGS9 TNIK RNF38 CPS1 SYT9 HNRNPD SLC26A11 VEPH1 ZNF304 ANKRD36C RAMP2 PNPLA6 SGPP1 MAGI3 CSDE1 ATG14 SAT1 UBE2QL1 IL13RA2 ST8SIA4 BCL3 SLC27A6 COL4A6 BAALC RNPC3 MARVELD2 CSGALNACT2 IRX4 ATXN3 PROX2 UNC13B PDE5A ENPEP TRAK1 TM4SF18 KIAA1958 LSS FXR1 NOL4L YPEL1 C14orf132 WDR47 MOAP1 DMTF1 PLA2G4C AGTPBP1 LRRC75B PIK3C3 EIF5A2 METTL14 ZNF326 PDE9A CARD8 GPR155 MGAT4A PLEKHG1 VTI1B NCOA7 ZNF599 NAIP GLS SLC49A4 BRAF PPP1R9A TAF13 RSPH9 GRAMD2A NTN1 DENND2A BACE2 HDAC9 BTN2A2 FRAS1 CATSPERE TUG1 FREM2 IL18R1 MMAA DDX10 AKTIP PATJ FRA10AC1 ZBTB22 BAZ2B ARIH1 TPD52L1 WIPF3 ASTN1 DNAJC12 CCDC90B TNFRSF10A DDX20 TPCN2 GRAMD4 ZFAND5 NINL CCNDBP1 C1orf52 B4GALT1 DST DNAAF9 ZNF514 EPHX4 LACC1 CAMKK1 MAP4K5 KALRN SIRT5 FRMD4B CFAP52 ADRB1 PLPP6 NCOA6 SLC33A1 KIF21B LUC7L PARP9 BTBD18 RBP7 C1RL CERK MINK1 ACSF2 PDE4D GSTM4 HDAC8 SAMD12 DENND2C SLC6A6 TSPYL5 PTCHD4 APOL2 WWTR1 CELF4 MANSC1 CLEC2B ENTREP2 SCARB2 ZMYM6 ATP5PB DRAM2 HCLS1 RFPL3 FER CDC50A ZNF827 ANKRD44 SLFN11 SSTR2 DACH1 GNB5 GPATCH2L HSPBAP1 WNK3 RNF144A MAP3K9 ZNF224 EEIG2 LRRC28 ADAM21 EIF4E MEGF11 KCNJ8 WLS LGALS3 MAP2K4 SGCB TBXAS1 MTUS1 SHTN1 STAT6 SAMD3 SKAP1 USO1 TP53BP1 YY1 PLLP SEL1L MGST2 C12orf56 DYM NFATC4 AK4 NUTF2 STOM NUP62CL SCD5 KLF13 IQCH ZC3H14 RNASE4 TIGD1 SLC10A1 LRIF1 SLC22A15 BICD1 METTL6 SACK1B MAP6 NFIB IGF1R STING1 BRWD1 H2AJ WARS2 RBFOX2 INSIG2 TMOD1 LNX1 ZBTB5 NUDT6 GSTM2 H2AC15 SHF NRCAM MPZL3 FLT4 AK3 TTC23 SCN8A NEK9 RAB11FIP4 TP53INP1 DSG2 ZIC1 ZNF711 HSPA1B MYH3 GNG4 PSMA5 KLHL9 LIN7A DOCK1 KCNMA1 STMN2 DIP2A SUPT3H GOLGA8N PHGDH STC1 GPHN SENP2 PRTG USP45 OPTN PTGFRN RHOJ KHNYN AHRR LY96 KCNAB1 AMN PROS1 ZBTB1 DNAJC28 ZNF264 TIGD7 IFITM1 RNF141 LIMA1 FAT4 IRAK2 BTN3A3 CAMK1 NARF ZBTB4 DDR1 CLDN23 JAKMIP3 PTPRD SCUBE1 MXD4 MCTP2 FAM149A UBN2 SFI1 ZNF83 GSTM1 PARP14 C6orf132 CLCC1 RGS3 TRIM59 ATRX NATD1 LMLN PTPN21 TXNDC16 SCARF1 GLDN VANGL1 PSIP1 CYP26B1 GSDMB MAGI1 PTPRO SNX9 SEC61B DBT RAB3C CTHRC1 SAV1 PFKFB4 KCND3 GOLGB1 DUSP18 ABAT GLYATL2 CXCL2 IFI16 ADD3 ZNF396 HERC6 ALS2 CTC1 FAM162B CCNYL1 LRRN1 ULK2 DELE1 CD58 CR2 SLC5A3 MAP3K3 BCL6 STX1A ZNF776 SFXN3 ZNF391 FBXO10 PDE3A RHOB RAPGEF2 SLC44A5 C4orf36 APOL6 KLHL28 CYP4V2 C1orf115 F2R CCL2 HOXB5 XPNPEP1 CDKN1A FEZ2 SRSF5 ECHDC2 ZNF862 OCLN ZXDB RBM15 TTLL3 ZNF222 FAM161A SPAG8 C5orf63 CITED2 ESR2 SMOC1 TNFAIP3 PPP3CA PRR14L SNAPC1 PLEK2 PIGG SLC2A10 DUSP6 TTLL7 DORIP1 TMEM121B HIP1 STARD9 ANKRD10 KIF27 NPR2 CCDC50 ACTRT3 INTU EID3 PPM1A C2CD4A PPARGC1A COXFA4L3 PRKG1 NFE2L3 POLI PAQR3 LRTM1 TCP11L2 TMEFF2 ZNF286A PGF MICAL1 FGF2 RPS15A CFAP96 LTBP4 SEMA4D LINGO2 MARCHF6 PTGS2 ABCC3 ATP8A1 BBS1 PPM1L CXCL1 TRNT1 MREG KCTD20 TRERF1 PIK3IP1 MOCOS ODF2L ENTPD3 ZSWIM4 ORC4 PIGZ KDM4C H2BC5 SYCP2 ZBTB25 HSD17B11 USP43 WFDC10B SLC38A4 ZFYVE28 PROM1 FBXL20 B3GNT7 LXN ZRANB1 INPP1 OSCP1 CRYZL1 UBE2J1 RIGI KDM5C MFSD6 VWA5A GREB1 MACROH2A2 TBC1D9 HERPUD1 ZNF836 DHRS7 MEDAG FBXO34 FADS2 CACNA2D3 MLKL RNF213 ABHD4 TRIM36 PCNX1 PNRC1 ABR C2CD4B TRIM69 VEZT RGS12 SNN HES1 SLC25A37 ZNF732 JMJD1C MLXIP CRACD TAF9B OTUB2 GRAMD2B PRMT2 PRKD1 FANK1 PHF11 RET NEFM SLC41A2 OR2L13 THEM5 LPIN1 GCA TRIM73 DTX3L NMRK1 CFAP43 ALPK1 LPAR4 PLCL1 B4GALT4 BDH2 ICAM1 TECPR2 ZSCAN18 TRIM2 FLCN GASK1A AP4S1 ZNF320 OSBPL10 KDM6B MT-CO3 BRWD3 ITGAX DNAJC18 HIVEP2 HS6ST3 FAM241B MYO5B PRKCH TRIB2 NIN DTX3 CAPN12 ARHGAP31 ZNF354C LEKR1 EVC2 SLC45A1 ACOT4 REPS2 CDC14A SPRED1 ZNF419 TSPYL4 CASTOR2 ATP2A3 TRPA1 ZNF573 CYLD LRRC37A2 VSIG10 GAB1 UBA6 STAU2 PHACTR2 FGF11 MAOB LRRC37A3 VEGFA MAX GEMIN2 AMN1 VSNL1 JAKMIP2 CHST9 PLD1 ZNF19 ZNF529 KRCC1 ABCD4 RHOC HIPK1 HOXB7 CAPRIN2 SH3GL3 ABHD12B TRIM21 EPS8L1 SRCIN1 DNAH1 TNFAIP2 CBFA2T2 N4BP2L1 LAMA3 MAML2 TSGA10 KCNB1 THBS4 SETD7 EPB41L4A STRIP1 ENOSF1 TPGS2 MDH1B KIF1C PITPNC1 WIF1 GAL3ST4 SLFN13 AMPD3 RGP1 DUOX1 HECTD1 MYO6 MEGF6 STAT5A GLIS3 ARL10 MAN1A2 SOX4 NPC1 SLIT1 IMPG1 ZNF232 TGFBR3 NPAS2 ZXDC NRROS BCL2L13 IL17RD CAMK2D RAP1A C1QTNF3 RAD51B KIAA1217 SORD PAPLN MEIG1 ARHGAP5 SPIDR TTC39B C12orf76 TTC8 CLMN YWHAH MAPK12 NREP ZNF251 TBX15 ENTPD5 RAB3IP C10orf88 TMEM167B TRIM27 ZSCAN30 ZIC4 ERMP1 EIF2S1 KCNA2 BLTP1 RUFY3 SIX4 PLAAT3 MAP2 ZNF562 SBF1 PYROXD2 JAKMIP1 NACAD PDZD2 MED28 GSDME CYP2J2 TRABD C21orf58 TIA1 DNAH5 SIPA1L2 PROX1 SYTL5 PNMA1 GABBR1 PASD1 BEND7 ATM CCDC125 FOXL2 TMEM107 NFKBIA CAPN3 SSBP2 ROBO2 TBC1D32 ZNF140 DDB2 RAP1GDS1 HSPA2 FAM120B KCTD21 GBP3 LOXL4 CORO2A SLC27A2 PLCG1 DDX56 COQ2 SRGAP3 ZFYVE1 GNAT2 COL9A3 ESAM SLC25A42 CCDC146 NRP2 NR4A2 IL31RA CCL28 NRAS FBXL2 IP6K2 DENND11 PAK2 ABCB4 ALDH6A1 STRN PARM1 PTPRN2 CECR2 ARHGAP29 RTN1 PMAIP1 ZNF704 PRRG4 LIF QPCT ICMT ARLN RAB15 B4GALNT3 IGDCC4 C9orf85 COL4A4 IL17RB MAN2A2 EVI2A DCAF5 TRADD RUBCN SLC15A2 ZNF410 ADGRB3 IGSF3 ARG2 SERPINI1 ELAPOR2 FHIP1A VLDLR PLCG2 LMO4 PGLS ENPP4 BBS7 MMP10 ARID4A TGOLN2 ST7L ZNF302 CFAP58 ZNF136 TMEM242 ZYX MYO1D PSMA3 AGR2 SPATA6L ZNF225 SULF2 COL2A1 DENND4C CLIC6 SLC16A5 PPM1K OTUD4 TTBK2 ATP7A PHF10 PAK3 SLC39A10 ITGB5 VPS13C PARP8 PGK1 SLC25A29 EXD2 TMEM170B ETV1 EBF4 ZKSCAN3 CD93 ZNF250 CLCN6 BRD10 SULF1 AGO4 C1orf21 ZNF268 PIGL C15orf40 PEX11A AASDH RIMKLA LAMA5 TANK ZFP57 PLCXD2 MR1 WFDC3 RFX3 BRD3OS TOB1 ZNF852 IGSF10 ACO1 NKX2-1 RNF32 NRG2 APBA2 SNCA CHFR ZFP90 SERPINA3 COL8A1 LZTFL1 FILIP1 INSR COL8A2 SLC38A2 EFHB CCDC191 CORO2B

Column: LSA-2018-00228_TableS4.xlsx-Summary_aKG_Effect_DEG_Lists-143B_RMA_process_596_DEGs_with_aKG_Diff_Effect
Genes (546): MICALL1 MAGEL2 ZNF268 TCIM SMIM13 NRP2 MAGEA6 ZBED4 SORD EXO1 DNASE1 NRROS ZNF391 HSPA2 PPP2CA RHOB ABCG1 DRC9 UNC5B EFHB BMP2 PNPO ZNF304 ACKR3 CCDC15 LIF IRX1 ZNF225 BMP4 DCC COL7A1 POLE3 UNC5D PHLDA2 ZBTB1 CHD2 LY96 LRIF1 PNRC1 CLEC2D SEMA4B SYCP2 ZNF367 HPDL ATOH8 MLX PDS5A SLC4A7 SNRNP25 MCTP2 RUNX1T1 STK17B ANKRD36B SCAI CSGALNACT2 DGKE PCDH7 NDUFA11 TOB1 DLC1 RNASEH2B SPC24 ANKRD36C TUBE1 SHROOM4 COX5A ARRDC4 SLC25A36 PTPRF ST6GALNAC4 SAT1 LRATD2 TRAPPC4 IL1B HOXB5 ANGPT1 SKP2 C21orf58 CEBPD LSM7 MEGF11 EML6 H4C2 MARCHF6 ANKRD29 STN1 GRIP1 NALF2 KDM6B SLC2A3 SFXN4 KLF13 AGFG2 SLC25A37 ZNF621 ITSN2 ENPP1 DHTKD1 PRR9 COX18 IRAK2 PGK1 SERTAD4 LNX1 PSMC3 SPATS2 SPATA7 VPS13A POLA2 DMTF1 RMND5B CCND3 PRTG MMP10 SOX13 NREP ATP10A SNN NOX4 HIRIP3 DBT JAKMIP3 TBC1D32 VGLL3 TM4SF1 PIK3R1 ADGRB3 PLPP3 CDCA8 ELOF1 HOXB6 MTRF1 AKR7A2 CCDC32 KBTBD11 MTFR2 PFDN6 ITPRIPL1 RIC1 LPAR3 FAP KIF20B KCNB2 ICAM1 PRKDC TFAP2A STRIP2 TIGD7 TUFM NMI SC5D GIMAP4 ARHGAP32 DTL KITLG CLN8 TOR1AIP2 LTAP1 CD93 RRP36 TIMM8B ANKRD10 POLR2L TMEM107 TICRR C1QTNF3 JUNB LAMA4 GDPD1 MMACHC MAGI3 MANEAL ELOVL6 KBTBD7 RHOJ CHAC2 RERE ASF1B SMAD7 MYH3 ZNF451 ZBTB38 CXCL8 SEMA7A NDUFB10 MAD2L1 GOLGA8A GPATCH2L EVI2A GARRE1 GMNN SLC6A6 SH3TC2 USP43 JMJD1C GINS4 IFT81 HNRNPD PANK2 ZNF836 MICOS13 TTPA BRCA1 PHB1 PTCHD4 SLIT2 HIVEP2 BCOR FAM174B TTC39B SLC16A4 ZNF700 CLK4 POLR3K SAXO6 BIRC5 SRGAP3 KBTBD6 MAP3K12 FANK1 MCAM TSPYL4 RAPGEF4 CDKN1A PCDH9 SUV39H1 RUFY3 COL22A1 MEPCE ARLN MRPL41 TACO1 PDZD2 NEDD9 CCL28 TBC1D30 ZNF107 TRIM59 RGCC ST7L RBM39 PRRG4 SERPINE1 SLC40A1 MBOAT1 GSAP KLHL29 LCTL CYB5R3 ARHGAP29 DUSP6 BAG2 PGLS ICMT SLC7A8 GDF11 TMEM178A COL5A3 METTL13 KLHL9 MSRA ATF7IP2 CD58 PDE4D PSRC1 POMZP3 GGCX LUC7L GART DLG3 H2BC5 ZNHIT1 UBE2L3 SLFN11 PARVA VSTM4 RBM14 CENPW SPATS2L SRCIN1 PLPBP INSIG2 DNAH1 PELI2 RHOC PTPN21 VASN JARID2 EBAG9 CNIH4 PALM2AKAP2 SYNJ2BP CBX2 PTHLH LRRC15 PER2 H2AC11 SOX4 SLC39A10 BAZ2B PAK3 ADAMTS5 PHTF1 SLC4A4 KIF2C TTLL3 ALCAM ZMYM2 ZNF117 TTBK2 PDE12 CLMN ZNF407 ABCC3 KIF18A INSR RNF113A LETM2 CYP27C1 ENO2 SLC26A7 VLDLR PPP1R9A FGD4 FMO5 MED28 FGF9 SVIP ARHGEF26 VEGFA H2AJ FRAS1 CDCA2 TXNIP PAG1 TBX3 SAV1 SHLD1 EIF1 PPP1R12B GLUL GABRE RGS4 C1orf52 TMCO6 PDGFD GBP3 NOL4L MYEF2 GLIS3 PCNX1 CDCP1 GPR107 CAPRIN2 TRIM45 CACNA2D3 SUFU OXCT1 NCOA7 ACOX2 SPHK1 KLHL24 PEX11A MRPL4 RNASEL RFX3 CRYGS KLF3 SLC35G1 ALS2 FN1 HOPX CYP2U1 TRIB2 PITPNC1 DSP DLD DLG1 ERN1 AOX1 XKRX COL4A4 PA2G4 COQ10B KRCC1 TRIM73 LINGO2 ZNF302 CDCA3 RSPO2 MPDZ SLCO5A1 MICAL2 GREM1 POLD3 HSPB1 PTK7 HMGA2 MRPS34 HOXB7 BHLHE40 HERPUD1 DAAM1 SLC38A2 GATM FOSL2 GASK1A SAMD5 KSR1 COL8A1 FAM174C NSDHL NAPA PAPPA IL6ST DIP2A NLRP3 SCN8A CCNL2 STX2 XPNPEP3 BEND6 EPG5 ZBED8 ZNF426 TCEA1 FAH CLCN6 BORA HPSE ZNF175 CREB5 SIM2 HNRNPU MRPL35 CDCA5 ETV6 DST SLC1A4 PCMTD2 IL1A APCDD1L ESX1 BEND7 LLPH PLPP4 CRTAP TRIB3 PTPRD EID3 COL27A1 WNT7A EFNB2 FBXO5 MANSC1 MKI67 PARP8 ZNF548 SLC5A3 NFATC2 ARHGAP11A HSPH1 DPYD OGT NRCAM KALRN ZNF776 HNRNPF NAP1L3 SUN3 STYX FOXF1 FCRLB DOCK3 ESCO2 HAS2 POLI ACTL8 DCAF13 MAGEA3 SREK1IP1 FGFR1OP2 PLPP6 RBM43 PIK3CD ADAMTS1 SH3GL3 PTGS2 FOXA2 TPCN2 TIMM8A DLX1 NOVA1 ENDOV ACTRT3 TCP11L2 NIPAL4 ERAP2 BLID IL24 TNFRSF9 MAML3 KIF20A FAM43B MBOAT2 TM4SF18 RBM15 RAPGEF2 TSGA10 IDH1 XYLT1 TRAK1 GOLPH3L ATP7A EPHX4 SNX9 ORC1 BRWD1 CCSER2 ISG20L2 HSPD1 SIX4 MRTFA LBH BPGM BCL6 SOWAHC CENPI SRGAP1 ABCA1 SGK1 JHY CHST11 ADAMTS6 CSMD2 PSMA3 BBIP1 PLD6 TGFB2 GSDMB TRIM27 CTC1 KIF1A ITPR1 CBFA2T2 ARHGAP31

Column: LSA-2018-00228_TableS4.xlsx-Summary_aKG_Effect_DEG_Lists-143B_RMA_process_190_DEGs_included_exclusively_in_Up_rho_0_rho_Rescued
Genes (176): POMZP3 MAP3K12 ASF1B SFXN4 CENPW MKI67 ST6GALNAC4 IRX1 PA2G4 ESCO2 MEPCE POLA2 PFDN6 PDE12 CENPI MAGEA3 ARHGAP11A SERTAD4 KBTBD7 POLR3K ZNF700 HSPB1 EXO1 TBC1D30 UBE2L3 TCEA1 IL24 RNASEH2B MRPL35 MANEAL DTL POLE3 HSPD1 LPAR3 ANGPT1 ZNF367 ORC1 DLD ACOX2 PHLDA2 ISG20L2 MCAM FAM174C CDCA5 BIRC5 KBTBD6 CCND3 HIRIP3 NDUFB10 CRTAP PAG1 RMND5B POLR2L PIK3R1 OXCT1 XPNPEP3 RBM14 EBAG9 CCSER2 NLRP3 SHLD1 LCTL SH3TC2 FOXF1 CDCA2 SUFU SLC35G1 MAD2L1 RGS4 PLPP3 HSPH1 TICRR PANK2 DPYD PRR9 PSMC3 LSM7 DLX1 SUV39H1 PPP2CA NALF2 PLD6 ACTL8 MTFR2 SVIP NAP1L3 PDS5A RUNX1T1 BCOR TACO1 PLPBP SPC24 BAG2 MLX MAGEA6 ESX1 BRCA1 KLHL29 CDCA3 HOPX SPATS2 GPR107 AKR7A2 SKP2 POLD3 ATOH8 KIF20B LTAP1 TIMM8B SOX13 CBX2 LETM2 KIF2C RRP36 GDF11 TUFM METTL13 HNRNPF GINS4 CYB5R3 AGFG2 BORA MICOS13 MMACHC H4C2 FBXO5 FAH FAM43B GIMAP4 PCDH9 HNRNPU CDCA8 GGCX FCRLB TTPA RERE DGKE KITLG MRPL41 HPDL ARHGEF26 FGF9 AOX1 NSDHL MRPL4 DHTKD1 TRAPPC4 TMCO6 ITPRIPL1 GLUL GMNN RSPO2 KIF20A NAPA ALS2 CCDC15 MRPS34 NDUFA11 LLPH CHAC2 SAXO6 ZNHIT1 PTK7 CDCP1 RNF113A TIMM8A PHB1 ELOF1 SLC4A4 ZNF107 TFAP2A MSRA KIF18A SNRNP25 PNPO COX5A

Column: LSA-2018-00228_TableS4.xlsx-Summary_aKG_Effect_DEG_Lists-143B_RMA_process_219_DEGs_included_exclusively_in_Down_rho_0_rho_Rescued
Genes (197): PCNX1 SLC26A7 BRWD1 JMJD1C CACNA2D3 ABCG1 TRIM73 ABCC3 EIF1 CCDC32 ARHGAP29 HIVEP2 JAKMIP3 NRCAM CTC1 MARCHF6 ZNF117 DST CLMN CSGALNACT2 FRAS1 NRP2 GSDMB CXCL8 KLF13 TRIB3 SLC6A6 SLC25A36 BAZ2B DIP2A ITPR1 KALRN TSGA10 INSIG2 IL6ST PGK1 KLHL24 DOCK3 SLC5A3 GDPD1 DUSP6 ANKRD10 KCNB2 MCTP2 ATP7A LIF ENO2 PTCHD4 FGD4 COL27A1 BHLHE40 CYP27C1 BCL6 ARHGAP31 PTPN21 TNFRSF9 IL1A COL8A1 TRAK1 NREP GPATCH2L SLC4A7 IL1B NOL4L VLDLR SYCP2 NCOA7 KLHL9 DNASE1 PNRC1 CREB5 SRCIN1 SLC38A2 KRCC1 SHROOM4 USP43 DNAH1 CBFA2T2 RAPGEF4 OGT LUC7L PCDH7 GLIS3 ETV6 CAPRIN2 ERN1 MED28 PAK3 BEND6 CEBPD MPDZ C1orf52 EID3 LINGO2 HERPUD1 TUBE1 TBC1D32 LRATD2 FGFR1OP2 ZNF621 TM4SF1 DAAM1 SNX9 RAPGEF2 COL4A4 PRRG4 TTLL3 VEGFA GARRE1 CCNL2 ANKRD29 CRYGS GOLGA8A PCMTD2 ZBTB38 ICMT MYH3 PELI2 DMTF1 MTRF1 SCN8A TPCN2 SLC25A37 RUFY3 CDKN1A CHD2 HPSE RHOB C1QTNF3 PTGS2 SEMA4B SLC7A8 RFX3 PDE4D SOX4 BPGM SRGAP3 STX2 ST7L KDM6B MAGI3 LY96 MEGF11 TTBK2 VPS13A GRIP1 BEND7 SLC2A3 CD58 ZMYM2 CLEC2D KLF3 MMP10 ACKR3 PTPRD PGLS ANKRD36C SLC39A10 PDZD2 EML6 FMO5 INSR SGK1 PITPNC1 EFHB ADGRB3 HNRNPD CLCN6 ZBTB1 SLC1A4 FANK1 TCIM PPP1R9A JUNB PHTF1 ANKRD36B RBM39 IRAK2 JHY SIM2 TMEM178A PIK3CD PDGFD PSMA3 TCP11L2 ICAM1 ENPP1 ITSN2 KSR1 RIC1 TRIB2 CNIH4 ENDOV CSMD2 SAT1 ZBED4 BBIP1

Column: LSA-2018-00228_TableS4.xlsx-Summary_aKG_Effect_DEG_Lists-143B_RMA_process_86_DEGs_included_exclusively_in_Up_rho_0_rho_Enhanced
Genes (81): JARID2 XKRX GART COL22A1 SRGAP1 SERPINE1 EPG5 HAS2 ZNF451 SOWAHC FOSL2 SLCO5A1 PLPP4 TBX3 PAPPA KIF1A HMGA2 SLIT2 NEDD9 LAMA4 VSTM4 FN1 DCAF13 DCC WNT7A VGLL3 SPHK1 MBOAT2 ADAMTS6 GABRE DLG1 MICALL1 UNC5D STK17B COL5A3 EFNB2 UNC5B NIPAL4 BMP2 BLID PPP1R12B FAP PTHLH TOR1AIP2 CLN8 SEMA7A SPATS2L SMAD7 PARVA VASN MICAL2 XYLT1 ADAMTS5 PRKDC ABCA1 FAM174B DSP SMIM13 CHST11 GREM1 KBTBD11 PER2 CLK4 DLC1 LBH PALM2AKAP2 LRRC15 ZNF407 MRTFA ZNF175 SUN3 NOX4 TGFB2 ALCAM APCDD1L ARHGAP32 ADAMTS1 COL7A1 NFATC2 PTPRF ATP10A

Column: LSA-2018-00228_TableS4.xlsx-Summary_aKG_Effect_DEG_Lists-143B_RMA_process_101_DEGs_included_exclusively_in_Down_rho_0_rho_Enhanced
Genes (92): TOB1 ZNF302 HSPA2 C21orf58 ARLN NRROS COQ10B TRIM27 GSAP RNASEL IFT81 BMP4 GBP3 PSRC1 HOXB7 EPHX4 NMI H2BC5 ARRDC4 GOLPH3L ACTRT3 SAV1 TM4SF18 LNX1 HOXB6 SPATA7 CCL28 ZBED8 MYEF2 TRIM59 EVI2A H2AJ SYNJ2BP H2AC11 CYP2U1 IDH1 CD93 TRIM45 STN1 PARP8 DLG3 MAML3 SLFN11 TTC39B NOVA1 SCAI DRC9 PRTG ZNF268 STRIP2 ZNF391 ZNF225 GATM FOXA2 GASK1A DBT ZNF836 ZNF304 RHOC ZNF426 SLC16A4 SIX4 SAMD5 ZNF548 TSPYL4 TIGD7 ATF7IP2 LRIF1 MAGEL2 PEX11A ELOVL6 RHOJ PLPP6 SH3GL3 RGCC SREK1IP1 SORD RBM43 STYX POLI SC5D TXNIP TMEM107 COX18 SNN MBOAT1 HOXB5 ZNF776 MANSC1 ERAP2 RBM15 SLC40A1

Column: LSA-2018-00228_TableS4.xlsx-Summary_aKG_Effect_DEG_Lists-143B_RMA_process_1341_DEGs_included_exclusively_in_Up_rho_0_rho_aKG_Null_Effect
Genes (1303): CAVIN1 GFM1 FZD8 IMP4 IFI30 PLA2G5 SRRD KIAA1755 CGREF1 VPS26B RNASEH2C CIP2A DENND1B FNDC3B SERPINB2 B3GALNT2 TIMP1 G3BP1 ZNRD2 MTR CIMIP2A SLC39A3 LTO1 CST3 PTBP1 CYP2B6 GRWD1 SCARB1 VTI1A PSMD1 NPTX2 TARBP2 API5 RDH13 CEP170 XPO7 RFC3 FERMT1 COX20 SCARA5 YRDC GOT1 UCHL5 MRPL50 PYROXD1 NETO2 SF3A2 ATP6V0C APBB1IP PTPN14 CAV2 KDELR3 KCNN3 RPF2 HASPIN PSMD3 LRWD1 MAMDC2 MFNG PDE7A WWC1 ING3 HS3ST3B1 TPRKB CHRNA9 ADAR ACOT7 EZH2 LMNB2 URB1 SURF2 RIOK1 DNAJC7 MRPL57 TTC4 FLNA TK1 PTGR1 BCS1L DUS3L ARHGAP4 G6PD NUP43 TAF5L RPL13 TROAP SNU13 CDK12 GULP1 FPGS MED4 RPP40 ZHX1-C8orf76 MED26 SOS1 MSTO1 IGFBP6 EBPL PBK MCPH1 RRP12 IPO5 CCDC69 DTD1 ANKRD16 UBE3D BRCA2 ILF3 MRPS16 ACAP3 IKBKG APOC1 GPC4 ZNF574 KPNA2 PTPRZ1 MICAL3 NCAPG ZNF638 PMS1 FKBP11 BYSL DBF4 LENG1 ESF1 NUP155 CSTF2 TPR TMEM14B MCM4 NAT1 ZNHIT6 ENAH TNS1 RAB2A HOMER3 SENP3 MIMS1 LRIG3 SON DLAT GPX3 ZW10 FBXO32 CYB5R5 TENM2 NADK ZNF354B SLC16A7 KHDRBS3 POP4 USP36 PLEC AIFM1 TIMM10 SLC7A2 CNOT2 CNTN1 MME COX4I1 PAM16 SORBS2 HPRT1 SUCLG1 IL1RAPL2 LRRC59 FGFRL1 SF3A3 TMEM147 NOL11 TAFA5 MRPL37 STARD13 POLR3A ARF3 PRPF19 MRS2 ECI2 CLEC11A DSCC1 LGR5 TMEM80 MLLT10 KHDRBS1 C9orf78 NDST1 EMP1 GTF3C2 RNF152 POLR1F CYP3A5 NHP2 KIAA1586 AAK1 CNDP2 HSPBP1 SRSF10 CCDC97 MTCH2 AOPEP MRPL12 MPHOSPH10 MRPS14 NOL8 ATG7 SPC25 PRRX1 ZNF592 NOL7 OSCAR DCLRE1C SPRYD4 SDF2L1 QPRT FASTKD4 AFG3L2 MRPL24 NMT1 PRR16 DPM2 TMTC1 MRPS30 IL2RB KLHL18 PREP USP24 TKT NDUFS3 NME1 SLC19A1 SMAD6 TMEM201 GLIPR1 MYBBP1A NID1 ODR4 PEA15 PUSL1 PTPRG MRPL27 MSRB3 ELF4 MRTO4 ARIH2 SLITRK2 EED SEPHS1 ZNF696 CALD1 SRSF7 GNL3L NUDCD1 SLC25A44 ACO2 PAK1IP1 BAIAP2 TIMP2 HSPE1 STXBP6 EBNA1BP2 C11orf24 CATSPER1 TNFRSF21 ZC3H7B VPS37A PDLIM5 SPARC RBM28 DDX21 RCC1 NUP62 RABEPK SNAI2 VSTM1 METTL26 GNL2 DOT1L ERGIC2 NPRL3 NUDT5 ALYREF ZFC3H1 DDX1 ABHD12 GFRA1 RBL1 MN1 ATAD2 IPO4 SUSD4 HS6ST2 DPM3 METRNL CLPB TIMM17A ADSS2 GPAT4 EEF1E1 CUL4B MAP7D3 ELK4 ZMAT2 RBM34 GJC1 RBM33 SUV39H2 PCOLCE PACSIN2 NOCT PDPN RANBP17 GDAP1 SLC35F5 DAP3 MRPS18A NAF1 BCL11A NVL PARP1 KPNB1 FXYD5 FBXO31 SLC30A1 SIRPB1 CSTF3 PC DIS3L2 AMBRA1 SRA1 DTYMK USP16 PGP TCOF1 HIPK2 NKIRAS2 HDAC2 HEATR3 NDUFB7 NFRKB AIMP1 CDH11 RPL26L1 KRTCAP2 CNOT9 COA7 PPARD UQCRQ NF2 RBM26 GAPVD1 GRIA3 CHCHD7 PEX14 PRRX2 TSPAN4 ADAMTS2 SLC2A13 KMT2D THBS2 WDR5 SURF6 MRPS11 APOBEC3B EHD2 GOSR2 HNRNPC IFFO2 JPH1 BUD31 PDS5B EMG1 EIF2B3 MED13 CSPP1 RASL11B TAFA4 NRK GRINA ZNF488 SKIC8 MIA EBF3 MTBP DNAJC2 SLC10A3 SGF29 TRMT6 CDC20 ORC5 GEMIN6 ATG16L1 ZHX1 NDUFA6 NOP16 POP1 OLIG2 WDR1 TOP1MT TIPIN SPTLC1 ADCY3 NOL12 LSM11 SLC35D1 SRFBP1 NCAPD3 ADCYAP1R1 NOLC1 RPRD1A ITFG1 MED25 MCM10 CEP192 SDCCAG8 AUNIP OBI1 XRCC1 MRPL17 PRPF38A DNAJC15 STEAP1 DNAJA3 TOMM22 COPG2 HSPA14 WNT10B CDC23 CLTB ITGB3 DHDDS BRIX1 SHCBP1 HEATR1 MRAP ZNF365 NDUFAF3 PPARGC1B PRPF40A BICD1 CKS1B PITX1 TEX261 MYBL1 SDC1 GABBR2 MCUR1 ADIPOR1 ADAMTS8 ABCB10 RARS1 MSH2 ADRA2A BORCS8 NDUFA10 PYCR2 CLINT1 SLC67A1 LSM1 GTPBP4 HAUS8 PRPS1 MRPS28 DHX29 HDLBP PODXL RSU1 TP53I11 NRG1 TAGLN2 MCTS1 PRMT1 GSR PAX7 FBF1 POLR1G CD22 INF2 COL6A1 BIN3 TLE1 DCPS SPOUT1 KRTAP2-3 MEOX2 PURA SSR4 XYLB MMP19 ARSB CACNA1H AXL TUBB4B SDC2 CD33 SUGT1 EI24 CACYBP ALDH7A1 ID2 PLXDC2 DCSTAMP MFN2 ATAD3B ST3GAL1 SFRP1 PIP4K2A ABHD13 PRR5L RNPS1 ANO1 PLK3 WHAMM ADD2 CALB2 METAP2 DPYSL3 PSMC3IP SLC35A4 TUBG1 NDC80 RBM17 RNF6 RRP8 SAE1 EIF4EBP1 TTC7A CD2BP2 ATP6V1C1 CENPO IL1RAP HPS1 ODAD2 KIF13A STIP1 NDUFA3 UBA2 LACTB2 KIRREL2 PLXNA2 RBPMS KCTD5 C18orf21 MFAP2 KCNG3 FARSB WDR43 DDX39A TGFBRAP1 ZIC3 DHX8 POP7 ATOX1 FAABTP NBPF1 YIF1A SATB2 CENPN KCNQ2 TRIM24 AK2 ARHGAP1 FMN2 AFF2 RNASEH2A BOP1 MYADM SERINC2 AKR1C3 MEIOB PRELID1 EXOC8 DUSP14 TMC7 UNC5A DHRS2 SYNGR1 XPO4 EWSR1 TRIO SLC9A1 LAGE3 MIEF1 CRABP2 ADGRA2 NOC4L SZT2 HLF NOC2L CHORDC1 TERF2 NUP188 ZFP36L2 UTP4 CDC14B BNC1 CHAF1B NOMO3 OSBPL8 MTG2 UPF3B TBC1D31 S100A4 DYRK1A THRAP3 GOLGA7 RRAS2 TMEM255A IGF2BP1 VRK1 GTF2F2 UBE3C KAT6A ANO5 ENDOG SYNCRIP ANPEP PITHD1 GPR158 DIAPH3 CLN6 L3MBTL4 CLMP MRPL55 EEF1D OLFM2 KIF7 GFUS ZNF587B ABCF2 ZMYND11 CCT2 CENPM PRPF4 DGAT1 ABHD2 MRPL15 TSN SLC37A2 PIGF TMEM163 HACD1 RPS19BP1 RSBN1L ARHGEF7 ZNF275 TRIM4 SLC25A32 MAGOH UTP25 FOXM1 POLR2D RNASEH1 TIMM23 DGKH UQCC3 SGMS2 PGM2 USP15 MGP WDR12 NDUFAF4 ARL4C HMOX2 PACRGL TRRAP SDF4 PPP1R1A MAPKAPK3 PPRC1 KIF22 NSD3 DNAJC11 CNTRL KIFC1 CWF19L2 TIMM22 MTFR1 MPRIP TSPAN12 PINX1 NAA10 YDJC ESPL1 SEH1L BNIP1 CBLL1 POLR3D ADSL ASH1L AZIN1 ETHE1 VMA21 ASTN2 DDIAS ETF1 POLQ ACTN4 PRKCE AHCTF1 SYMPK POLD1 NAPRT TIMM50 RRP7A TMEM14C WWP2 RNF130 C12orf43 SPAG5 USPL1 PYCR3 UCK2 FBLN2 CCT7 C1orf216 CCDC59 ANGPT2 PTPN2 CCAR2 VCPIP1 PUF60 RC3H2 HHIPL2 RANGAP1 NOP9 LARP4 GEMIN5 IRGQ FGFBP1 PYGB CERCAM RGS20 MYO19 GON4L TEX15 FOSL1 GPR50 PPAN NDUFS7 SYNJ1 LZTS1 FAM20B KCNC3 GATA4 DOCK5 MARCHF3 TBK1 TPM3 WDR46 GCLM FGFR2 SH3BP4 POU3F2 TBCE PRDM16 GAMT INTS9 MRPS12 ZBTB6 MDH2 EVA1C ZBTB2 MPP1 FST TNPO3 CDK6 MAGOHB PTGES PIGP GTF3C5 EMILIN2 PPIE UAP1 PRR11 BOLA3 ERGIC1 SCAMP3 RSL1D1 GADD45GIP1 PRADC1 NFKBIB LEPROTL1 FAM167A LRRFIP1 UTP15 RBM12B LGALS1 PFKP RAD54B RRP9 DLL3 ISOC2 SCFD2 NUP98 RGS5 ISM1 CXCL12 BLM RBM24 CTTN WRN PSPC1 TBCD TCF25 SLC25A11 ZNF215 ELP3 BPTF TSLIG3A ASAP1 NLRP11 AKR1C1 GPAA1 LHFPL6 DNLZ FGF14 PINLYP PAWR ATP5PO MTPAP SPRTN FOXRED1 RIDA HIVEP3 SMDT1 NDUFB11 NAT10 COL23A1 COG2 ENOX1 TBX2 HGH1 DOHH GEMIN7 REEP4 EFTUD2 KIF18B MRPS7 HNRNPAB SLC22A4 C1orf122 GABRD IBA57 KCNN4 MRPL21 EIF5B LAS1L NUDT19 NUP214 SLC41A1 ANXA6 SMG1 FLAD1 YIF1B TRIM35 THAP4 AKR1C2 ACACA SNX8 ANXA2 AR LRRC47 TIMM13 EPHB6 PDE8B ATAD5 SPTY2D1 POLR3H ZNF703 MFAP3L BGN MRAP2 NUF2 XPO6 ZNF593 PDSS1 RCAN1 PDE6D BRF2 BICD2 STRA6 RP9 FAM120A POLR2F TNFRSF11A SBSN SMAD5 COPS8 THADA DDX42 RRM1 MPZL1 NFASC ADGRL3 SHISA9 CYP1A1 UTP23 SERPINF1 PDAP1 STEEP1 VDAC3 NDUFA1 TFB2M CABLES1 SCAF4 FGF1 LMF1 HABP4 MEAK7 POLR1A TNFRSF10B EXOSC2 PRC1 SLC8A1 TWIST2 EARS2 TEF B3GAT1 MSI2 SMCHD1 ZNF526 AIRIM MTX1 PCDHB10 SLC25A15 DIMT1 ADRA2C MAK16 SDHAF2 GLE1 ADAMTS16 COL16A1 HTRA3 NOP58 EN2 GFOD1 TVP23C EFHD2 FAT3 OGFOD3 METTL9 MID1 DIS3 RPP38 MED27 RRP15 ABT1 NSRP1 NSF NAXE CKAP2L AATF LYAR TAGLN3 XRCC6 RNGTT ZNF280C FRS2 SLC52A2 FKBP4 CAMKMT COPS6 ATP1B1 TRIM58 NRF1 MRPL20 IPPK DPY19L2 WDR74 TUBB3 POFUT1 ARID1A CD44 RAMP1 R3HCC1 CHML SLC35F1 DCLK1 YY1AP1 GRM8 ZUP1 TRHDE CHD9 PNO1 GLRX2 FOXF2 MEST SHPK ANXA1 ANKRD54 LTV1 SKA3 POFUT3 TACC1 ATP5F1B ACOT8 SPEN GDF10 TIMM29 ASPM GNAL HRH2 EXOSC1 ANKRD17 TFPI2 ZNF124 TTI2 RAB3GAP2 NKRF TCF20 EIF3A LIN9 PKMYT1 ZNF598 FARP1 GPS1 PHAX C1orf54 TSFM RIOK2 ALG3 PVR GRPEL1 SART3 DRD2 PNPT1 DFFA TGS1 ELFN2 PSMB3 ATP1A3 ELOVL2 ASCC3 LMNA MALSU1 MIS18A DDX49 SCARA3 PLA2G7 PITRM1 PIGK SNRPD1 PRAG1 ANK1 ERICH1 FANCI HFE NUPR1 MAP2K3 PWWP2A CNOT4 ATRIP SCAF11 FANCB TALDO1 PRPF18 IDH3A PRSS23 DNAJC14 TRAPPC5 HSPA9 IER3IP1 PPP2R2A MPC2 ZNF519 KRT7 GM2A IPO11 PHF5A LPA SWI5 ZDHHC24 SELENOI MON1A RBM10 KCNK2 SEPTIN9 MYO10 YEATS2 JPT1 QTRT1 CKAP5 PSMG2 FLNC ONECUT2 ERG TMEM64 HCCS STK24 CHST3 SRM TOMM40 TBL3 FARSA KBTBD4 TNPO1 DGAT2 CCDC3 MCFD2 SLC16A2 HP1BP3 SMG9 RAD18 RTL9 MPND COX8A SGCD RTTN EIF3B UTP14A PSME3 MTLN CDC123 PMVK ZC3H13 SOCS5 IER5L DYRK2 SERPINB7 ADORA2B PLTP CCDC8 C8orf33 GPATCH4 TCF7 SEPTIN6 IKZF3 AEN SH2D4A CARD10 FCER2 PRPF31 GJB2 ASAH1 PNMA8A INHBB SRCAP SZRD1 FABP4 MTHFD1L EEA1 TMEM132E GFER BAG4 CHAF1A CCDC88A TTF1 DPYSL4 TUBA4A SLC38A10 DGKZ RNF40 SALL3 SYNRG B3GALT2 UTRN EIF1AD ARF1 NCAPH SFXN2 NOL9 PTK2 KCNK5 SLC4A1AP PRCC GIGYF2 SHC1 RBX1 HS3ST3A1 EIF3K SEC14L1 PSMD12 KLHL21 ZNF789 NENF GTF2H1 UBQLN4 EME1 CD14 AMMECR1 ASH2L UGGT2 RUVBL2 NTMT1 DDX41 POLDIP3 SFT2D2 PLOD3 ATAD3A UBE2Q1 SOX8 DKC1 INVS KRR1 DESI1 RRS1 FAM20C SHISA2 UPF2 TMEM178B PSMC4 TFIP11 SMIM7 SIRPA CPLX1 APEX2 AGPAT5 CDC42EP1 ZCCHC10 S1PR3 FIS1 NUFIP1 TUNAR NMNAT2 TMEM120A FABP5 PLXNA4 TRMT1 MRPS25 UBL3 TADA2A CENPL SLC12A9 BUB1 JAK1 CDADC1 DDX31 CNN2 HPS5 FH THG1L CSE1L ST3GAL4 PDZRN3 PRRC2C ERI1 SMUG1 NFYC STOML1 BRMS1 NR2F2 RASAL2 AURKAIP1 CCT3 ATP5MC1 ST8SIA2 ABCC5 JMJD6 MRPL46 CCNB1 RECQL4 SCLT1 ZNF668 PREX2 DBNL MED8 PTGS1 NGFR GMPPB LAPTM5 GABRA2 GRP TEAD4 PHTF2 CYC1 SOD1 PAX1 PAPOLG PNMA6A FAM3A YTHDF3 VARS1 CCDC137 RBFA PUM3 EPSTI1 PSTPIP2 PPP1R12A WNK4 CTU2 KISS1 CHERP HSPA4 PES1 SPATA13 MDFIC USP14 TGFB1 LARP1 SPDL1 MECP2 EPS15L1 CCDC86 HM13 HAUS7 FIRRM PROSER2 CAND1 WDCP RBM27 ELOVL1 CAD G6PC3
